Paper: PMC9251566
Source: Rummagene, which extracts columns of genes from supplementary tables. Genes are given as human symbols even where the study used another organism, and not in the table's order.

Column: main.nxml--Targeted_NGS
Caption: genes, Bioreference laboratories identified four to six somatic mutations in each of the patients (**Table 2**)  Targeted next-generation sequencing dataCSF3R T618ICSF3R S810Qfs*TET2SF3B1RUNX1ASXL1SETBP1U2AF1KRASPTPN11ZRSR2
Genes (9): PTPN11, KRAS, ZRSR2, SETBP1, SF3B1, ASXL1, U2AF1, TET2, RUNX1
